Paper: PMC11521578
Gene lists read by software from the paper's tables and supplementary files (Rummagene). Names were converted to human gene symbols, whatever the organism studied; row order is not kept.

Column: IJAC2024-1790697.nxml-Table_2-Remark
Genes (5): CD7, CD6, CD4, CD5, CD2
